Paper: PMC12274459
Gene lists read by software from the paper's tables and supplementary files (Rummagene). Names were converted to human gene symbols, whatever the organism studied; row order is not kept.

Column: 42003_2025_8450_MOESM4_ESM.xlsx-Supplementary_Data_5_Positive-Supplementary_Data_5_Positive_selection_genes_in_V_ferrilata
Genes (44): ADGRF4, AGBL1, ARR3, ATG2A, C19orf44, CCDC170, CDC42BPG, CHUK, CIB3, COL9A1, DCUN1D3, FAM13A, FGD6, FGL1, GABRP, GMEB1, HEATR4, INPP5B, ITGB6, JAKMIP2, KCTD9, LCN9, MAGI2, MAPKAPK5, MPIG6B, MROH9, NSUN5, PAK5, PIP4P2, PRSS36, RNF17, SDCBP2, SH3RF2, SHROOM4, SLC1A7, SLC24A2, SLC9A6, SSPN, TGM5, TMPRSS7, TOR3A, WDR64, ZNHIT2, ZSWIM8

Column: 42003_2025_8450_MOESM4_ESM.xlsx-Supplementary_Data_6_Positive-Supplementary_Data_6_Positive_selection_genes_in_V_v_montana
Genes (84): ADHFE1, AGFG2, ASTE1, ATRX, BIN2, BLTP3A, BMAL1, BMP3, BMX, BUD13, CD68, CDHR2, CEP162, CHD6, CHD9, CLSTN2, CREBL2, CWC25, DENND2B, DRC3, ELOVL6, ERCC5, ERCC6, ESRRG, FAM13A, FAM234B, FRRS1, FUBP3, GBE1, GNB5, GPRC6A, GRPR, HDAC10, HNF4G, IL17RC, IL23R, ISOC1, JAK2, KDM3B, KNTC1, LIFR, LIG1, MAP7, MAPKAPK5, MED1, MINDY4, MYCBPAP, NDUFAF1, OAZ3, PCMT1, PIK3C3, PKN2, PLEKHA8, PPP1R12C, PROX1, PTPN12, QSOX2, RAD17, RAD54L2, RANBP3, RCAN3, REXO2, RIN2, RIPOR1, RNF111, RNF168, SBNO1, SCAPER, SKIL, SLC38A5, SMC3, SNTB2, SORT1, STAT1, TIA1, TNRC6B, TOM1L2, TOX3, TRAF7, TRPM6, UBN2, WDR19, YIPF1, ZNF644
